Paper: PMC7907657
Gene lists read by software from the paper's tables and supplementary files (Rummagene). Names were converted to human gene symbols, whatever the organism studied; row order is not kept.

Column: Table_1.csv--gene
Caption: upregulated genes met our inclusion criteria of adj. P < 0.05 and |log2FC| ≥0.5 (**Supplementary Table 1**)  The gene expression differences for each gene  Click here for additional data file
Genes (380): A1CF, AARSD1, ACO1, ADAD1, ADAD2, ADAR, ADAT2, AEN, AFF1, AFF2, ANG, ANKRD17, APOBEC1, APOBEC3F, APOBEC3G, APOBEC3H, ARL6IP4, ASH1L, ATXN2L, AUH, AZGP1, BICC1, BOP1, BRCA1, CARHSP1, CARS2, CCNT2, CDC40, CEBPZ, CELF2, CELF3, CELF4, CELF5, CLASRP, CLK1, CLK2, CLK4, CNBP, CPEB1, CPEB3, CPEB4, CPSF4L, CSDC2, CSDE1, CSTF2T, CTIF, CTU1, CTU2, CWC25, CWF19L2, DAZ1, DAZ2, DAZ4, DAZAP1, DCPS, DDX19B, DDX24, DDX25, DDX39A, DDX39B, DDX3X, DDX3Y, DDX47, DDX53, DDX55, DDX56, DDX59, DDX60L, DHX29, DHX34, DHX37, DHX58, DHX9, DICER1, DIS3L, DNAAF6, DNMT3B, DQX1, DUS1L, DUS2, DUS4L, DZIP1, EEF1A1, EEF1A2, EEF1G, EEFSEC, EIF1AX, EIF1AY, EIF1B, EIF3B, EIF3L, EIF4A1, EIF4B, EIF4G2, EIF5, EIF5AL1, ELAC2, ELAVL4, EMG1, ENOX1, ERI1, ERN2, ESRP1, ESRP2, EXO1, EXOG, EXOSC1, EXOSC5, EZH2, FAM120B, FASTK, FASTKD4, FBLL1, G3BP2, GAPDH, GCFC2, GEMIN6, GNL3, GSPT2, GTF3A, GTPBP2, GTPBP3, HBS1L, HINT3, HNRNPA1L2, HNRNPAB, HNRNPCL1, HNRNPH2, IFIT3, IGF2BP2, IGF2BP3, INTS2, INTS8, IPO13, IPO4, IPO5, ISG20, JAKMIP1, KHDC1, KHDC1L, KHDRBS2, LENG9, LIN28B, LRPPRC, LRRFIP2, LSM5, LSM7, LUC7L, LUC7L3, LUZP4, MAGOHB, MAZ, MBNL2, MECP2, METTL2B, MEX3A, MEX3B, MEX3D, MIF4GD, MPHOSPH6, MRM1, MRPL10, MRPL12, MRPL19, MRPL23, MRPL34, MRPL38, MRPL49, MRPL52, MRPL53, MRPS23, MRPS6, MSI1, MTO1, MVP, NAF1, NANOS1, NANOS3, NIP7, NOL12, NOL3, NOM1, NOP16, NOP2, NOP56, NOVA2, NPM2, NPM3, NR0B1, NSUN5, NSUN6, NUDT21, NUTF2, NXF2, NXF3, NYNRIN, OAS1, OAS3, OASL, PABPC1L, PABPC1L2B, PABPC3, PABPN1L, PAN2, PARN, PARP12, PATL2, PCBP1, PCBP3, PIH1D2, PIWIL1, PIWIL2, PNLDC1, PNRC2, POLDIP3, POLR1G, POLR2A, POLR2F, POLR2J, POLR2J2, POLR2J3, POP7, PPAN, PPARGC1A, PRPF3, PRR3, PSIP1, PTCD1, PTRH1, PTRH2, PURA, PUS1, PUS7, PUSL1, QTRT1, RALY, RALYL, RANBP17, RANBP2, RBM12, RBM19, RBM20, RBM33, RBM44, RBM46, RBM47, RBMXL1, RBMXL3, RBMY1E, RBPMS, RBPMS2, RC3H2, RDM1, REXO2, RNASE1, RNASE10, RNASE11, RNASE2, RNASE3, RNASE6, RNASE8, RNASE9, RNASEH2A, RNASEK, RNASET2, RNF17, RP9, RPL13, RPL14, RPL18A, RPL22L1, RPL23, RPL27A, RPL28, RPL36, RPL36A, RPL37, RPL38, RPL39, RPL3L, RPP21, RPP25, RPP40, RPS15A, RPS19, RPS2, RPS27L, RPS4Y1, RPSA, RPUSD1, RRP12, RRP9, RRS1, SAMHD1, SCAF8, SECISBP2L, SF1, SF3A1, SF3A2, SFSWAP, SIDT1, SMAD1, SMAD6, SMAD7, SMAD9, SNRNP25, SNRNP70, SNRPA, SNRPA1, SNRPB, SNRPF, SNRPN, SON, SPATS2L, SRP14, SRP9, SRRM3, SRSF12, SRSF8, TARBP2, TCERG1, TCOF1, TDRD5, TDRD6, TERT, TEX13A, TFB2M, TFIP11, TGS1, THOC1, THOC6, TIA1, TLR7, TLR8, TOE1, TOP3B, TRIM71, TRMT1, TRMT10A, TRMT2B, TSEN2, TSNAX, TSR2, TST, TXNL4B, TYW3, U2AF1, UBA1, UHMK1, UNKL, UPF1, USB1, UTP14C, UTP6, VARS2, WDR83, WRAP53, XPO5, XPO7, YARS2, YBX3, YTHDF3, ZC3H12B, ZC3H12C, ZC3H14, ZC3H7B, ZC3HAV1L, ZC3HC1, ZCCHC13, ZCCHC24, ZFC3H1, ZFP36, ZFR, ZMAT3, ZNF106, ZNF385A, ZNF579, ZNF598, ZNF768, ZRSR2
